Paper: PMC4744100
Gene lists read by software from the paper's tables and supplementary files (Rummagene). Names were converted to human gene symbols, whatever the organism studied; row order is not kept.

Column: v1.xml-Table_2-Unnamed_1; v1.xml-Table_3-Unnamed_1
Genes (10): ABCA1, CETP, DOCK6, GALNT2, HNF4A, KLF14, LIPC, MMAB, PPP1R3B, SCARB1
